Paper: PMC11999042
Gene lists read by software from the paper's tables and supplementary files (Rummagene). Names were converted to human gene symbols, whatever the organism studied; row order is not kept.

Column: UEG2-13-402-s013.xlsx-S4-Unnamed_1
Genes (5): B3GAT2 FOXE1 PRDM12 SFRP2 VIM

Column: UEG2-13-402-s013.xlsx-S10-demo-Unnamed_8
Genes (35): CALHM6 CAMSAP1 CCDC88B CEMIP CLMB CLYBL CORO1C CSMD2 DCAF12L2 DIAPH3 DPYSL3 ENTPD3 ENTREP2 FAM81A KRT20 LZTS2 MORN1 MTUS2 NOM1 NRBP2 OXTR PABPC3 PDCL2 PGBD5 PLXNB2 POMP PPP1R3F RAB11FIP4 RHOD TFF2 TMEM131 TSNARE1 TTLL3 ZNF17 ZNF710

Column: UEG2-13-402-s013.xlsx-S11-demo-Unnamed_8
Genes (29): BNC1 CCDC181 CR1L DBX2 DGKI DLX5 FGF10 FNDC1 GATA4 GDF6 HELT LHX5 MGARP MMP2 NPR3 NPY RAX RGS22 SHISA2 SIX2 SIX3 SIX6 SKOR1 SLC6A1 SLFN12L SOX17 SST TGFBI ZYG11A

Column: UEG2-13-402-s013.xlsx-S12-Unnamed_6
Genes (115): ADAMTS16 ADARB2 ADCY4 ADRB2 AHRR AMOTL1 ANKLE1 APC2 ARL10 ATP6V1B1 BARHL2 BNC1 BNIP3 BRD3OS BSX C1QL4 CALY CDO1 CFAP100 CNTN4 CPEB1 CPNE5 CRHR2 CRMP1 CTPS1 CUX2 CYP1B1 DPYSL4 DRD5 EBF2 ECRG4 EFCC1 EMILIN3 EPB41L3 EPHA6 EPHB1 ESRRG EVX1 EXOC3L2 FAM43A FEZF2 FGF3 FOXB2 FOXC2 FOXF2 FOXI2 FSTL1 GABBR2 GALR1 GATA4 GDNF GPR26 HMX2 HOXC9 HTR5A INSM2 IQSEC1 KCNJ12 LAMA1 LMX1B LRAT MAGI2 MAST1 MGARP MYO3A NCAN NEUROD2 NKX2-6 NR2E1 OCA2 ONECUT1 ONECUT2 OPRK1 OTX1 PAPPA PDGFRA PDZRN4 PHOX2A PRDM14 PSD2 RADIL REM1 RSPO3 SARM1 SCRT1 SELENOV SFMBT2 SIM1 SLC35F3 SLC6A17 SLC6A3 SOCS3 SOX14 SOX21 SOX7 SPTBN4 STOX2 SYNDIG1L TBX18 TCF7L1 TIAM1 TMEM196 TNXB TRPS1 TXNRD1 UNCX VAT1L VSX2 WDR86 ZDHHC22 ZFP64 ZNF229 ZNF804B ZNF813 ZSWIM2

Column: UEG2-13-402-s013.xlsx-S14-demo-Unnamed_5
Genes (34): ACTA1 ADCY1 ADCY8 C11orf87 CHRNA4 CNTN4 CREB5 DOK5 EFCC1 EPB41L3 FADS6 FAM43A FJX1 GABRD GATA5 IRF4 KCNJ12 MSX1 NECAB2 NID2 NTF3 PAQR9 RBFOX3 RFX4 SCAMP5 SCGB3A1 SCTR SLC18A2 TMEM233 UNC5C UNC5CL VIM ZFP64 ZNF132

Column: UEG2-13-402-s013.xlsx-S16-Unnamed_1
Genes (404): AASS ABCA3 ACD ACHE ADAT3 ADCK2 ADCK5 AFF4 AHNAK ALDOA ALPK3 AMH AMN ANKRD13B ANTKMT APOBEC3B AREG ARMC6 ARRDC3 ASIC1 ASPHD1 ASS1 ATP2B4 ATP5F1D ATP8A1 B4GALNT4 BCL2L12 BMPR2 BNIP3L BOK BOP1 BRAT1 BRSK2 C19orf73 C2CD4B C8orf82 C9orf40 CAB39L CACNG4 CAPN8 CCDC124 CCDC186 CCDC78 CCDC85B CCDC86 CCNO CCNP CD24 CDC20 CDC45 CDC50A CDCA4 CDKN2A CDT1 CELF5 CENPM CFH CGREF1 CHTF18 CITED4 CLBA1 CLDN3 CLIC4 CLPP CNFN CNTNAP2 COL14A1 COMTD1 CPEB4 CPLX1 CPNE7 CTU1 CTU2 CTXN1 CXCR3 CYBB CYC1 CYP3A5 CYSRT1 DBNDD1 DDN DDR2 DDX28 DDX39A DEFA5 DEGS2 DHDH DMKN DNPH1 DOC2A DOHH DPM3 DPYSL3 DSC2 DST DUS3L DUSP15 DYNC2I2 E2F1 EEF1AKMT4 EFNA2 EIF4EBP3 ELL2 EMC6 ENDOG ENTR1 EPOP EXOSC4 EXOSC5 F12 F13A1 FABP5 FADD FAM131B FAM131C FAM216A FAXDC2 FBXL15 FBXL16 FBXL6 FBXW9 FGL2 FIBCD1 FILIP1L FMC1 FNDC10 FNDC3A FNDC3B FTH1 GAA GADD45GIP1 GAL GALK1 GALNT18 GASK1B GATM GLI4 GLTPD2 GNB1L GNG4 GNG5 GPAA1 GPR155 GRINA GTPBP3 H1-10 H1-2 H1-3 H1-4 H2AX H2BC10 H2BC17 H3C2 H4C2 H4C3 H4C4 H4C5 HAGHL HES4 HGD HGH1 HOXB13 HPDL HPN HSF1 HYAL3 IFRD2 IL6ST IL7R IQANK1 IRF8 ISG15 ITGAV ITPR2 JAG2 KAT2B KHK KIF26A KIFC2 KLF12 KLRG2 KREMEN2 LPAR6 LPP LRFN4 LRP3 LRRC31 LRRC45 LRRC61 LRWD1 LSM7 LY6E MAF1 MANEAL MAP7D2 MAPK15 MAPK8IP2 MAZ MBNL2 MCRIP2 MESP1 METRN METTL27 MLST8 MLXIPL MPV17L2 MRPL12 MRPL2 MRPL4 MRPL41 MRPS2 MSX1 MT1A MT1G MTA1 MTFP1 MTLN MTUS1 MYBL2 MYC MYH11 MYLK NAA10 NDUFA11 NDUFS7 NKD1 NLE1 NME2 NMU NOC4L NOX1 NOXA1 NPC1L1 NPDC1 NPM3 NPW NSMF NT5M NUDT8 NXPE2 OGN OLFM2 OXLD1 PADI2 PANK3 PAQR4 PARM1 PARVB PAXX PBLD PBX1 PCBP1 PCM1 PCSK1N PDF PEX6 PHLDA2 PHLDB2 PIK3R1 PITX1 PKMYT1 PKN3 PLCB4 PLK1 PLN PLTP PLXDC2 POLD2 POLR2I PPFIA3 PPP1R12B PPP1R16A PPP1R35 PPP2R3B PRAC1 PRAC2 PRDM12 PRKAR1B PRR22 PRR7 PRSS3 PRUNE2 PSAT1 PSD3 PTPN13 PYCR1 PYCR3 QPCT RAB3IL1 RAB5IF RASL10B RASSF6 RBM38 RECQL4 REEP6 REX1BD RHEBL1 RHPN1 RNF126 RNF208 RPL8 RPP25 RPP25L RPS15 RPS21 RPUSD1 RRS1 RTN4R SAC3D1 SAMD10 SAPCD2 SATB1 SBSPON SCAND1 SCNN1A SCRIB SCX SEMA3C SERPINA1 SH2B2 SH2D2A SH3BGRL SH3PXD2A SIGMAR1 SIM2 SIVA1 SKIL SLC16A2 SLC25A10 SLC25A39 SLC27A5 SLC33A2 SLC35E4 SLC39A3 SLC43A1 SLC52A2 SLC6A20 SLC7A5 SLITRK6 SMKR1 SNAPC4 SNORC SORL1 SPACA9 SPATA25 SRM SSBP4 SSTR5 STC2 STK32C STMN3 SULT1B1 SURF2 SUV39H1 SYNPO2 TEDC1 TEDC2 TFR2 THEM6 THOP1 TIGD5 TLCD1 TLR3 TLR4 TLX1 TMEM160 TMEM161A TMEM198 TMEM238 TMEM52 TMEM71 TMEM74B TONSL TPGS1 TPRN TRMT61A TSSK6 TYSND1 UBE2C UBE2S UFSP1 UGT2B15 UGT2B17 UQCC3 UTRN VCAN VGF VWA5A WDR18 WNT3 XRCC3 YDJC YIF1A ZC3H3 ZDHHC2 ZFP41 ZFPM1 ZMAT3 ZMYND19 ZNF296 ZNF414 ZNF771 ZNHIT2 ZP3
